Source: Rummagene, which extracts columns of genes from supplementary tables. Genes are given as human symbols even where the study used another organism, and not in the table's order.

Genes (10): GGT1 CUBN PRDX2 ALB SERPINA1 PIGR PRSS2 JCHAIN RBP4 AFM
Column: OncolRes-32-30768.nxml--Gene_name
Caption: three proteins (Peroxiredoxin-2, Afamin, and Alpha-1-antitrypsin) were up-regulated in HCC, while seven were down-regulated (**Table 3**)  Proteins identified by mass spectrometryRBP4CUBNPRDX2GGT1AFMIGJPRSS2ALBSERPINA1PIGR

Paper: PMC10767235
